Paper: PMC8222811
Source: Rummagene, which extracts columns of genes from supplementary tables. Genes are given as human symbols even where the study used another organism, and not in the table's order.

Column: fonc-11-618976.nxml--Gene
Caption: were unfavorable to prognosis (HR>1) and 2 genes were favorable to prognosis (HR<1) ( **Table 3**)  The prognostic related gene listSLC38A1TXNL4APGK1SORBS2PHBSTIP1SNRPB2AMD1GAPDHCKS1BCCT7PSMA3CDC25BTPI1EIF2S1VDAC1ASNSEIF2S2SEC61A1CDK4AK2YKT6CDC42EP2NME1PSMD13CDCA8CDC20SNRPD1RANSNRPAE2F2EFNA5ERHPPIALDHASRMDTYMKPOLE4NT5CRBX1GRM8ADAD1RANBP1SORDPTGES3RAE1TBCDPSMA7EEF1E1CTSCPOLR2G
Genes (51): ADAD1 AK2 AMD1 ASNS CCT7 CDC20 CDC25B CDC42EP2 CDCA8 CDK4 CKS1B CTSC DTYMK E2F2 EEF1E1 EFNA5 EIF2S1 EIF2S2 ERH GAPDH GRM8 LDHA NME1 NT5C PGK1 PHB1 POLE4 POLR2G PPIA PSMA3 PSMA7 PSMD13 PTGES3 RAE1 RAN RANBP1 RBX1 SEC61A1 SLC38A1 SNRPA SNRPB2 SNRPD1 SORBS2 SORD SRM STIP1 TBCD TPI1 TXNL4A VDAC1 YKT6
